Paper: PMC2775947 (part 2 of 2)
Source: Rummagene, which extracts columns of genes from supplementary tables. Genes are given as human symbols even where the study used another organism, and not in the table's order.

Column: pone.0007904.s008.xls-S5-Unnamed_1
Caption: to all populations whereas that of most of the others was batch-specific (table S4, **table S5**)  Overlap of the lists of differentially expressed genes in the single-batch lists (MSCs b1–b4) and the lists derived from the rank-product analysis (MSCs rankproduct) with the genes whose TSS lies within a CpG island.(0.76 MB XLS)  Click here for additional data file
Genes (1380): ABAT, ABCD3, ABHD6, ABTB3, ACAN, ACAP3, ACSF2, ACTA2, ACVR1C, ADAM33, ADARB1, ADCK5, ADCY4, ADGRG6, ADGRL2, ADGRL4, ADIRF, ADORA2B, ADRA2A, ADRB2, ADSS1, AFG2A, AFG2B, AFG3L2, AGBL5, AGPAT2, AGPS, AGTRAP, AK1, AKAP12, AKAP13, AKAP17A, AKAP8L, AKIP1, AKIRIN2, AKR7A2, ALDH1A3, ALDOA, ALG10B, ALPL, AMDHD1, ANGEL2, ANK3, ANKRD10, ANKRD12, ANKRD13C, ANKRD37, ANKRD39, ANKRD6, ANLN, ANOS1, ANPEP, ANTKMT, ANTXR1, AP1AR, AP1S2, AP4M1, APCDD1, APOM, APPBP2, APRT, AQP3, ARC, AREG, ARG2, ARHGAP11A, ARHGAP5, ARHGAP6, ARHGEF28, ARID4B, ARIH1, ARMC9, ARNT2, ARSA, ASB6, ASL, ASNS, ASPH, ASPM, ASS1, ATAD2, ATAD2B, ATF3, ATP11A, ATP5F1D, ATP6V1C1, AURKA, AURKB, AXIN2, B3GALNT1, B3GNT5, B4GALT7, B9D1, BAALC, BABAM2, BARX1, BBS10, BCAT2, BCKDK, BCL2, BCL2L11, BCLAF1, BEX1, BEX2, BHMT2, BIN3, BIRC3, BIRC5, BLOC1S3, BLVRB, BMAL1, BMAL2, BMP2, BMP4, BMPR1B, BMPR2, BNC1, BNIP3, BNIP3L, BOK, BROX, BSG, BUB1, BUB1B, C16orf46, C1QTNF2, C1orf198, C4orf46, C5orf22, C6orf136, C9orf72, C9orf78, CA12, CA2, CA4, CAB39L, CABP7, CACHD1, CACNA1G, CACNA2D2, CACNA2D3, CACYBP, CADPS2, CALY, CAMK2N1, CAND2, CAPG, CAPRIN1, CARHSP1, CASD1, CAVIN3, CBFA2T2, CBS, CCBE1, CCDC126, CCDC15, CCDC3, CCDC59, CCDC74A, CCDC81, CCDC82, CCDC88A, CCN2, CCNA2, CCNB1, CCNB2, CCND1, CCNE2, CCNJ, CD151, CD200, CD248, CD55, CDC20, CDC25A, CDC25C, CDC45, CDC6, CDCA2, CDCA5, CDCA7, CDCA8, CDCP1, CDH15, CDK10, CDKN1C, CDKN3, CDO1, CEBPD, CELF2, CEMIP, CENPA, CENPE, CENPF, CENPH, CENPM, CENPT, CENPU, CEP128, CEP43, CEP55, CEP97, CERCAM, CFAP410, CFLAR, CGNL1, CHAC1, CHMP1B, CHORDC1, CHRDL1, CHST1, CHST11, CHST12, CHST2, CHSY3, CIP2A, CIT, CKAP2L, CKB, CLDN1, CLDN23, CLGN, CLPP, CLTA, CLTCL1, CLU, CNIH3, CNST, COL12A1, COL13A1, COL15A1, COL16A1, COL1A1, COL21A1, COL4A1, COL4A2, COL5A1, COL5A3, COL6A2, COL9A3, COLEC12, COMP, COPE, CORO2B, COXFA4L2, COXFA4L3, CPLX1, CPNE8, CPT1A, CPTP, CPZ, CRABP2, CREB3, CREB3L2, CREBRF, CREBZF, CREM, CRIM1, CRIP1, CRIP2, CRISPLD1, CRISPLD2, CRLF1, CRMP1, CRTAC1, CRY1, CSGALNACT2, CSNK1E, CSPP1, CTSF, CXADR, CXCL1, CXCL12, CXCL14, CXCL2, CXCL3, CXCR4, CYBA, CYGB, CYLD, CYS1, CYTL1, DAP, DAPK1, DCAF16, DCBLD2, DCLK1, DDIAS, DDIT4, DDX10, DDX39A, DDX3X, DDX41, DDX52, DDX6, DEDD2, DEPDC1, DEPDC1B, DEPTOR, DESI1, DFFB, DHFR, DHFR2, DHRS13, DIAPH3, DIP2A, DIRAS3, DIS3, DIXDC1, DLG1, DLGAP4, DLGAP5, DLK1, DLL1, DLX2, DNAI4, DNAJA1, DNAJB1, DNAJB9, DNAJC3, DNAJC4, DNAJC6, DNER, DOHH, DOK7, DPM3, DPYSL4, DRAXIN, DRC8, DTL, DTX4, DTYMK, DUSP4, DUSP6, DUT, DYNC2I2, E2F7, E2F8, ECEL1, ECI1, EFEMP1, EFEMP2, EFHD1, EFNA1, EFNB2, EFNB3, EGR3, EHD1, EIF1AD, EIF2B5, EIF3G, EIF4EBP1, EIF4EBP3, ELFN2, ELOVL7, ENAH, ENDOG, ENO1, ENO2, ENPP1, EPB41L3, EPHA4, EPHB1, EPSTI1, ERCC1, ERCC6L, ERGIC1, ERGIC3, ERO1B, ESF1, ETHE1, ETNK1, EVA1B, EVL, EXO1, EXOC7, EXT1, EXT2, EZH2, EZR, F2RL1, FADS3, FAM110B, FAM162A, FAM217B, FAM221A, FAM89A, FANCD2, FANCI, FAR1, FARP1, FASTKD5, FBF1, FBLN1, FBLN5, FBLN7, FBN1, FBN2, FBXL16, FBXL20, FBXO2, FBXO3, FBXO30, FBXO33, FBXO5, FCF1, FEM1B, FGF18, FGF2, FGF5, FGFR2, FGFR3, FHL1, FIGNL1, FIP1L1, FKBP4, FKBP5, FLCN, FLNA, FMC1, FNDC1, FNDC3B, FNIP1, FOS, FOSB, FOXE1, FOXF1, FOXF2, FOXM1, FOXP2, FOXQ1, FRAS1, FRY, FST, FXR1, FZD10, FZD2, FZD5, FZD8, GABBR2, GADD45G, GAL, GALE, GALNT16, GAPDH, GAS1, GAS2L3, GAS6, GATA6, GATM, GBF1, GCH1, GDAP1, GEM, GEMIN8, GFM2, GGACT, GINS2, GJB2, GKAP1, GLA, GLDC, GLIS3, GLS, GLT8D2, GNB2, GPATCH2, GPC1, GPC4, GPI, GPM6B, GPR107, GPR161, GPR68, GPRC5C, GRAMD1A, GRAMD2B, GSAP, GSTM3, GTPBP10, GTSE1, GUK1, GULP1, GYS1, H1-10, H2AC25, H2AJ, H2BC21, H3C10, H3C4, HAPSTR1, HAS1, HAS3, HAUS6, HBA1, HBEGF, HDAC3, HDAC5, HDHD5, HECA, HEG1, HELLS, HERC5, HES4, HEY1, HEY2, HEYL, HHIP, HILPDA, HINT3, HJURP, HLA-B, HLA-DPA1, HLA-DQB1, HMGA1, HMGA2, HMGB2, HMOX1, HOPX, HOXA3, HOXD1, HS3ST1, HSP90AA1, HSP90B1, HSPA1A, HSPA4L, HSPA5, HSPA6, HSPB1, HSPBAP1, HSPH1, HTR7, ICAM1, ICAM5, ID1, ID2, ID4, IDH2, IDH3G, IDUA, IFNAR1, IFRD1, IFT122, IGF2, IGFBP2, IGFBP3, IGSF21, IGSF3, IGSF8, IL17RD, IMPA2, INA, INHBB, INTS1, INTS11, INTS2, INTS6, IQGAP3, IRAK2, IRS1, ISM1, ISOC1, ISYNA1, ITGA11, ITGA2, ITGA3, ITGA5, ITGA6, ITGA9, ITGB8, ITPRIP, IVNS1ABP, JADE3, JAG1, JMJD6, JMY, JOSD2, JPH3, JUP, KANK4, KBTBD7, KCND3, KCNJ2, KCNMA1, KCNN4, KCNQ2, KCTD20, KDELR3, KDM4B, KDM6A, KDM7A, KIAA1217, KICS2, KIF11, KIF14, KIF15, KIF18B, KIF20A, KIF20B, KIF21A, KIF23, KIF2C, KIF4A, KIF5C, KIRREL3, KISS1R, KITLG, KLF13, KLF2, KLHL13, KLHL21, KLHL24, KLHL7, KNL1, KPNA1, KRR1, KRT18, KRT7, KY, L1CAM, LACC1, LAMA3, LAMA4, LAMA5, LAMP3, LARP4, LAYN, LCORL, LEF1, LEPR, LFNG, LGALS8, LGR4, LGR5, LGR6, LHX2, LHX9, LIFR, LIG4, LIMCH1, LIPG, LMCD1, LMF1, LMNA, LMNB1, LMO2, LMO7, LONP1, LONRF3, LOX, LOXL1, LOXL2, LRIG3, LRP10, LRP8, LRWD1, LSM7, LTAP1, LTBP3, LTF, LYPD1, LYPD6, LYRM7, LYSET, LZTS2, MAD2L1, MAD2L2, MAF, MAFB, MAGED2, MAGED4B, MAP1LC3A, MAP1LC3B, MAP2K2, MAP3K8, MAP4, MAP7, MAPK12, MAPKAP1, MARCHF2, MARCKSL1, MAU2, MBD1, MBNL2, MBP, MCAM, MCM10, MCM2, MCM4, MCM5, MCM7, MCM9, MCRIP2, ME3, MED16, MED18, MED8, MEF2B, MEGF10, MEGF6, MELK, MESD, MEST, MET, METTL26, METTL6, MFAP2, MGLL, MIB2, MIF, MINAR1, MIS18A, MIS18BP1, MKI67, MKX, MLPH, MMD, MME, MND1, MOXD1, MPG, MPI, MPST, MREG, MRPL4, MRPL41, MRPL50, MSH6, MSL2, MSRB1, MT1M, MT1X, MTARC2, MTFR2, MTHFD2L, MTM1, MTPAP, MTSS1, MVB12A, MX1, MXD1, MXD4, MXRA5, MYDGF, MYH10, MYLIP, MYLK, MYO1C, MYO5A, MZT2B, NAA25, NADSYN1, NAF1, NAGA, NAGS, NALCN, NAMPT, NARF, NAV1, NAV2, NBEAL2, NCAPG, NCAPG2, NCAPH, NDFIP2, NDUFAF3, NDUFB7, NDUFB8, NDUFS7, NECAP2, NECTIN2, NEFH, NEFM, NEIL3, NEK2, NEK7, NES, NETO2, NEUROD2, NFASC, NFATC4, NFIX, NFKBIB, NFYB, NGF, NGFR, NHERF1, NID1, NLGN4X, NMRAL1, NMT2, NOG, NOP16, NOP56, NOTCH2, NPAS1, NPC1, NPDC1, NPEPL1, NPR3, NPTX1, NPTX2, NQO1, NR4A2, NR4A3, NRG1, NRK, NRXN2, NRXN3, NSD2, NSG1, NT5DC2, NTNG1, NUDT22, NUDT9, NUF2, NUP50, NUP58, NUSAP1, OAZ2, OBSL1, OGA, OGFRL1, OIP5, OLFM1, OSGIN2, OSR1, OTUB1, OTUD6B, OTULINL, P3H2, P3H3, P4HB, PACRGL, PADI2, PAFAH1B3, PAK2, PAMR1, PAPLN, PAQR3, PARPBP, PARVA, PAWR, PAX2, PBK, PCDH7, PCGF3, PCK2, PCNX1, PCOLCE2, PCSK1, PCSK5, PCSK6, PCYT2, PDCD5, PDCL3, PDE12, PDE1C, PDE4B, PDE4D, PDE4DIP, PDE5A, PDE9A, PDGFD, PDK1, PDK3, PDK4, PDLIM1, PDLIM2, PDLIM3, PDLIM5, PDSS2, PDXK, PDZD8, PEG3, PELI2, PFKFB4, PFKL, PFKP, PGAP1, PGAP6, PGF, PGK1, PGLS, PHLDA1, PHLDB2, PHPT1, PIK3C2A, PIK3C2B, PIK3R2, PIMREG, PIR, PITPNC1, PITX1, PKIB, PLAC9, PLAU, PLCE1, PLEKHH2, PLK2, PLK3, PLK4, PLOD1, PLS1, PLSCR4, PLXNC1, PM20D2, PMEPA1, PMM1, PNKD, PNKP, PNMA2, PNN, PNO1, PODN, POLA2, POLD3, POLD4, POLQ, POLR2I, POP4, PORCN, PPAT, PPFIA3, PPIG, PPL, PPM1D, PPP1R13L, PPP1R14C, PPP1R15A, PPP1R35, PPP2R2B, PPP2R2C, PPP3R1, PPP4C, PPP4R3B, PRADC1, PRC1, PRDM1, PRDM16, PRDX2, PREX1, PRIM1, PRKAG2, PRKAR1A, PRKAR2B, PRKD1, PRKDC, PRMT2, PRMT3, PRMT7, PRR16, PRSS12, PRSS23, PRUNE2, PSAT1, PSIP1, PSMG1, PSPC1, PSPH, PTGER2, PTGER3, PTGER4, PTGIS, PTGR1, PTGS2, PTPN20, PTPRB, PTPRD, PTPRF, PTPRJ, PTTG1, PYCARD, PYCR1, PYCR3, QNG1, R3HCC1L, RAB22A, RAB27B, RAB34, RAB38, RAB3B, RABAC1, RACGAP1, RAD1, RAD18, RAI2, RALA, RAMP1, RAP2C, RAPGEF6, RARRES1, RARRES2, RASD1, RASGRP1, RASSF5, RASSF7, RBBP6, RBL1, RBM12B, RBM33, RBMS1, RDH10, RDH13, RDH5, RECK, RELN, RET, REV3L, RFC3, RFC5, RFXANK, RGCC, RGMB, RGS17, RGS20, RGS7, RHEB, RHOB, RHOBTB1, RHOC, RHOU, RICTOR, RIMS3, RMC1, RMI2, RMND5A, RNASEH2A, RNASEH2C, RNASET2, RNF114, RNF128, RNF141, RNF144B, RNF145, RNF180, RNF41, RNF7, RNFT2, RNH1, RNPEP, ROGDI, ROR1, RORA, RPL13, RPL29, RPL3, RPP25, RPP40, RPS5, RPS6KA6, RPS9, RPUSD3, RRAD, RRAGD, RRAS, RRM1, RRM2, RRN3, RRP15, RSBN1L, RSL1D1, RSPO3, RTTN, RUBCNL, RUFY2, RUMY4, S100A10, S1PR3, SACK1D, SBSPON, SCAND1, SCARA3, SCN4B, SCOC, SCUBE3, SDE2, SDF2L1, SDF4, SEC11C, SEC23B, SEH1L, SELENOI, SERF1A, SERPINB9, SERTAD4, SESN3, SETDB2, SFI1, SFPQ, SFRP1, SFRP4, SGO2, SGSM3, SH2B3, SH3PXD2A, SH3RF1, SHARPIN, SHCBP1, SHISA2, SHMT2, SINHCAF, SKA1, SKA3, SKP2, SLAIN2, SLC12A2, SLC12A7, SLC12A8, SLC16A3, SLC16A6, SLC16A7, SLC18A3, SLC19A2, SLC1A2, SLC1A4, SLC20A1, SLC22A5, SLC2A4RG, SLC2A6, SLC35E4, SLC35F2, SLC39A8, SLC3A2, SLC40A1, SLC43A3, SLC44A1, SLC44A2, SLC4A3, SLC4A7, SLC52A2, SLC5A3, SLC6A15, SLC6A6, SLC75A1, SLC7A6OS, SLC9A7, SLC9B2, SLCO4A1, SLIT3, SLU7, SMARCA2, SMARCD3, SMC4, SMDT1, SMG1, SMIM7, SMOC1, SMOC2, SMPD1, SMURF2, SNRNP48, SNRPA, SNRPB, SNRPN, SNTA1, SNX21, SOCS1, SOCS3, SOD2, SOX11, SOX8, SPAG4, SPAG5, SPAST, SPC25, SPHK1, SPIDR, SPIN3, SPON2, SPRTN, SPRY2, SPRY4, SRFBP1, SRXN1, SS18, SSBP4, SSTR1, ST3GAL2, ST3GAL5, ST3GAL6, ST7L, ST8SIA4, STAG1, STAU1, STEAP3, STIP1, STK25, STMN1, STMN3, STOX2, STX1A, STX3, STXBP5, STXBP6, STYK1, SULF2, SUN1, SUSD4, SVIL, SYNC, SYNGR2, TAC1, TACC3, TACSTD2, TAF1A, TAF1B, TAFA5, TBC1D10A, TBL1X, TBL3, TBX18, TBX3, TCEA2, TCF19, TCF7L1, TCIRG1, TECR, TENT5B, TENT5C, TERF2, TEX264, TFAM, TFPI2, TGFBR1, TGFBR3, THAP2, THAP5, THBD, THBS1, THBS3, THOP1, THY1, TIMELESS, TIMM44, TIPIN, TK1, TLK1, TLL2, TMEFF2, TMEM130, TMEM144, TMEM158, TMEM160, TMEM182, TMEM209, TMEM217, TMEM33, TMEM38B, TMOD3, TMPO, TMTC4, TNFAIP2, TNFRSF10A, TNFRSF10D, TNFRSF1B, TNFRSF21, TNKS2, TOP2A, TOP6BL, TP53I3, TPD52L1, TPGS1, TPI1, TPK1, TPM1, TPPP, TRAPPC10, TRHDE, TRIB1, TRIM14, TRIM37, TRIM52, TRIOBP, TRIP13, TRMT10A, TRMT13, TRMT1L, TRNAU1AP, TRPC4, TRPM4, TRPT1, TSC22D1, TSLIG3C, TSLP, TSPAN2, TSPAN4, TSPAN9, TSPO, TST, TTC14, TTC17, TTF1, TTK, TTYH2, TUBB2B, TWF2, TYMS, TYW5, UBE2C, UBE2D1, UBE2T, UBQLN1, UCP2, UGCG, UHRF1, UNC5A, UPF3B, UQCRC1, UROS, USP53, UTP15, UTP25, VASN, VAT1L, VEGFB, VEZF1, VGF, VGLL3, VIPR1, VKORC1, VLDLR, VPS28, VPS9D1, VSIR, VWA1, WBP1, WDFY3, WDHD1, WDR19, WDR20, WDR24, WDR3, WDR45, WDR54, WEE1, WIF1, WNT11, WRAP73, WSB1, WWTR1, YIF1A, YIF1B, YOD1, YRDC, YTHDF3, ZBED8L, ZBTB21, ZBTB40, ZC3H4, ZDHHC23, ZFAND2A, ZFP36, ZFP36L2, ZFPM2, ZFX, ZFY, ZIC2, ZKSCAN7, ZNF148, ZNF224, ZNF227, ZNF267, ZNF286A, ZNF354A, ZNF367, ZNF395, ZNF467, ZNF468, ZNF518A, ZNF543, ZNF550, ZNF576, ZNF578, ZNF644, ZNF652, ZNF668, ZNF670, ZNF711, ZNF770
